Paper: PMC7330657
Gene lists read by software from the paper's tables and supplementary files (Rummagene). Names were converted to human gene symbols, whatever the organism studied; row order is not kept.

Column: ijmsv17p1393.nxml--ID
Caption: The 43**1**  Prognostic differentially expressed immune-related genes in LUSCNOD1PLAUTRAV39RNASE7S100PNR4A1DLL4PLXND1
Genes (7): DLL4 NOD1 NR4A1 PLAU PLXND1 RNASE7 S100P
